Source: Rummagene, which extracts columns of genes from supplementary tables. Genes are given as human symbols even where the study used another organism, and not in the table's order.

Genes (31): CSF1R, EGFR, APEX1, ATM, BIRC3, DDR2, ABL1, CCND1, ACVRL1, BIRC2, ALK, AR, AKT1, BRAF, BTK, ATP11B, APC, BCL9, BAP1, BRCA2, BRCA1, CDK4, AXL, CTNNB1, DNMT3A, CHEK2, CDH1, ARAF, CBL, AKT2, BCL2L1
Column: 40478_2022_1466_MOESM1_ESM.docx-1-Hot_Spot_Genes
Caption: The clone, dilution, and antigen retrieval for the IDH**1**  Additional file 1: Table S1. A list of antibody clones, dilutions, and antigen retrieval methods used for IDH1, p53, and ATRX. Table S2: A list of genes covered by the Oncomine Comprensive Panel v2

Genes (31): EGFR, NF1, MSH2, FOXL2, FLT3, CDKN2A, CD44, FGFR3, GNAS, ERBB2, ETV1, EZH2, CDK6, GATA3, GATA2, ERG, ETV4, GNA11, CCNE1, DCUN1D1, NF2, FGFR1, ETV5, FGFR2, HNF1A, FBXW7, CSNK2A1, GNAQ, CD274, ESR1, CDK4
Column: 40478_2022_1466_MOESM1_ESM.docx-1-Hot_Spot_Genes_1

Genes (32): KNSTRN, MAGOH, FLT3, MAP2K2, MCL1, IDH2, MET, MAP2K1, GAS6, FGFR1, PTCH1, IDH1, FGFR4, NOTCH1, KDR, IFITM1, JAK1, PTEN, IL6, FGFR3, FGFR2, JAK3, KIT, HRAS, ERBB2, PIK3R1, JAK2, RB1, KRAS, IFITM3, IGF1R, SMAD4
Column: 40478_2022_1466_MOESM1_ESM.docx-1-Hot_Spot_Genes_2

Genes (34): MET, PIK3CA, TP53, NTRK2, MYCL, PAX5, NKX2-8, MYO18A, PPP2R1A, NRAS, MYC, MED12, PPARG, SMARCB1, NPM1, STK11, NTRK3, MDM4, TET2, MAPK1, MYD88, MTOR, MLH1, MDM2, TSC1, NFE2L2, MAX, TSC2, PDGFRA, NKX2-1, NTRK1, PDCD1LG2, MPL, MYCN
Column: 40478_2022_1466_MOESM1_ESM.docx-1-Hot_Spot_Genes_3

Genes (25): PNP, WT1, XPO1, PDGFRA, RAC1, VHL, TERT, PIK3CA, U2AF1, SRC, RAF1, MYO18A, SMARCB1, PPARG, ZNF217, SF3B1, SMO, SPOP, PTPN11, RET, STAT3, RHOA, ROS1, RHEB, SOX2
Column: 40478_2022_1466_MOESM1_ESM.docx-1-Hot_Spot_Genes_4

Paper: PMC9670552
